Paper: PMC12153847
Gene lists read by software from the paper's tables and supplementary files (Rummagene). Names were converted to human gene symbols, whatever the organism studied; row order is not kept.

Column: cells-14-00813.nxml-Table_2-Gene_Name
Genes (46): MVD, TP53I11, CSE1L, LRRCC1, TUBB2B, PEBP4, EFCAB14, DPEP1, AK1, LAMP1, TEX101, DCTN4, GSK3B, DNAJB1, EDDM3B, CZIB, IQCF5, HTRA2, TMCO5A, BSG, COX4I1, FGL1, MPV17, LPP, DNAJA1, UQCRQ, PRSS37, LYZL1, DCTN3, CFAP54, PTPA, LRGUK, MANF, TFAM, DEFA3, RPL18A, MT-CO3, RTN4, HSFY2, SOD1, H3-7, CT83, IZUMO3, PLCZ1, GDI1, CCDC90B
